Paper: PMC11179420 (part 2 of 2)
Gene lists read by software from the paper's tables and supplementary files (Rummagene). Names were converted to human gene symbols, whatever the organism studied; row order is not kept.

Column: mmc2.xlsx-Table_S3-Unnamed_6
Genes (234): ABCC8 ABCG2 ADARB1 ADGRL2 AGBL4 AKAP6 ANAPC4 ANKRD26 ANKS1B AP3B1 AP3M1 ARHGAP15 ARHGAP28 ASPM AUTS2 BACE2 BBS2 BDNF BLTP3A BMAL1 BNC2 BOLL BPTF BRWD1 C12orf42 CACNA1C CADM1 CAST CCDC171 CCDC85A CCDC88B CCDC92 CCSER1 CDH22 CEP120 CFAP74 CHFR CPSF6 CRTAC1 CWH43 CYP20A1 DCST2 DCUN1D4 DDX42 DEFB136 DGKG DGKI DGLUCY DHRS11 DHX36 DIDO1 DMXL2 DNAH10 DNALI1 DPY19L1 EFCAB5 ELAVL4 ERC2 ESRRA ETV5 EVI5 FAF1 FAIM2 FBXL17 FGFR1 FHIT FIBCD1 FNDC5 FOXO3 FPGT-TNNI3K FTSJ3 GAB2 GBE1 GFPT1 GGNBP2 GIPR GLP2R GNL2 GOLGA2 GOLGA3 GPR61 GRID1 GRIN3A GRM8 GSK3B HEY2 HIVEP1 HMGB1 HOOK2 HS6ST3 INKA2 ISL1 JADE2 JMJD1C KAT8 KCNH2 KCNQ5 KDM4C KIT KLHL27 KRT37 LINGO2 LMOD1 LMX1B LRRC66 LSAMP LUZP1 MALRD1 MAML3 MAP2K5 MAP3K3 MAP4K4 MAST2 MAST4 MC4R MCTP1 MED23 METAP1D MFAP3 MLLT10 MSL2 MST1R NADK NBEA NBEAL1 NCOA7 NCOR1 NHSL3 NIM1K NKAPL NLGN1 NOS3 NPC1 NRBF2 NRXN1 NTNG2 NUP88 OGFOD1 OLA1 OTUD4 PACRG PARD3B PATJ PCDH9 PDS5B PDXDC1 PDZRN4 PGBD1 PGPEP1 PIK3R3 PLCB3 PLCL1 POC5 POM121C POU2F1 POU2F2 POU6F1 POU6F2 PPP2R3A PRKN PRORP PRPH2 PSD4 PTCD1 PTPRN RANBP17 RBM6 RELN RERE RESP18 RFTN2 RGS17 RMDN1 ROBO2 RPAP2 RPS6KA5 RSRC1 RSU1 S100PBP SALL3 SETBP1 SH2B1 SHISA4 SHTN1 SKAP1 SKOR1 SLC10A7 SLC22A3 SLC39A8 SLC41A1 SLX4 SNIP1 SPHKAP SSH2 STRADA SWI5 TAL1 TEX10 TFAP2B THAP3 TIPIN TMEM161B TMEM52 TNRC6B TNRC6C TOX3 TRIM66 TRPM3 TUT7 UBAP2 UBXN7 VPS13C VPS16 VSX1 WNK1 YME1L1 ZBED8L ZBTB35 ZBTB41 ZBTB7C ZC3H4 ZC3HAV1 ZCCHC7 ZKSCAN4 ZKSCAN5 ZKSCAN8 ZMIZ2 ZNF280D ZNF574 ZNF646 ZNF668 ZNF789 ZNHIT3 ZSCAN31

Column: mmc2.xlsx-Table_S4-Unnamed_1
Genes (122): ADCY8 ADORA2B ANAPC4 ANKRD26 ARFGEF2 ATP13A2 BLTP3A BMP8A BNIPL BPTF C1QTNF4 CAMTA1 CBLN1 CCDC171 CDK5RAP3 CFAP74 CHFR CHMP3 CPSF4 DCAF7 DDX42 DHRS11 DNAJC11 DNALI1 DYNC1I2 EFCAB5 EIF3C ERC2 EVI5 EXOSC10 FAM180B FARP1 FBF1 FOXE3 FUBP1 GALNT10 GGNBP2 GSDMA GTF2IRD2 HEY2 INVS IQCK KAT8 KCNJ11 L3MBTL3 LAT LUZP1 MAP3K3 MRM1 MST1R MTCH2 MTOR MYO19 NDUFS3 NFATC2IP NFATC3 NPC1 NPIPB7 NPIPB9 NSFL1C NT5C2 NUCKS1 OLA1 PACRG PDE1C PDXDC1 PI4K2B PM20D1 PMS2 POM121C PPP1CB PRPH2 PSMB7 RAB29 RANBP17 RASA2 RBM6 RCN1 REEP3 RMC1 RNF123 RPAIN RTBDN S100PBP SCG3 SGCB SH2B1 SLC22A3 SLC25A12 SLC25A37 SLC26A9 SLC35D4 SLC41A1 SMARCD2 SMPD3 SNRPC STAU1 STAU2 SULT1A1 SULT1A2 THUMPD3 TNFRSF25 TNRC6B TRIM47 TRIM66 TRIM73 TRMT61B TTC19 TUFM UBE2W USP35 VCL VIRMA VKORC1 VPS13C VPS16 YWHAZ ZKSCAN5 ZNF362 ZNF605 ZNF646 ZSWIM7

Column: mmc2.xlsx-Table_S5-Unnamed_1
Genes (55): ADORA2B ANAPC4 ANKRD26 BPTF CATSPERZ CBX5 CCDC171 CHORDC1 CPSF4 DDX42 DHRS11 DPY19L1 EFCAB5 EIF3C ENTPD6 GGNBP2 HEY2 KAT8 KCNH2 KCNK4 L3MBTL3 LUZP1 MEAF6 MRM1 MRPS26 MSL2 MTOR NRBF2 NTHL1 OTUD7A PCED1A PDXDC1 PIAS4 PM20D1 PRDX5 PSMA6 RANBP17 RCN1 REEP3 RMC1 RMDN1 RPAIN SLC41A1 SMCO4 SMPD3 SNRPC TUFM UBXN7 VCL VKORC1 YWHAZ ZBTB35 ZBTB7B ZNF668 ZSWIM7

Column: mmc2.xlsx-Table_S5-Unnamed_2
Genes (48): ADORA2B ANAPC4 ANKRD26 BPTF CBX5 CHORDC1 CPSF4 DPY19L1 EFCAB5 EIF3C ENTPD6 HEY2 ID1 KAT8 KCNH2 KCNK4 L3MBTL3 LUZP1 MEAF6 MRPS26 MSL2 MTOR NTHL1 OTUD7A PCED1A PDXDC1 PIAS4 PM20D1 PRDX5 PSMA6 RANBP17 RCN1 REEP3 RMC1 RMDN1 RPAIN SLC41A1 SMCO4 SMPD3 SNRPC UBXN7 VCL VKORC1 YWHAZ ZBTB35 ZBTB7B ZNF668 ZSWIM7

Column: mmc2.xlsx-Table_S6-Unnamed_6
Genes (49): ADAM15 ADAR ADIPOR2 ADPGK AGAP3 ARRB2 ASTN1 ATF7IP BLID BRINP2 BUD13 CACNA1C CENATAC CHTF8 DCP1B DDIT4L DPM3 EFNA1 FDPS FKBP4 FLAD1 GLTPD2 HAS3 KCNQ5 LENEP LRTM2 MCM3 MED11 PHLDB1 PKLR PLD2 PPP3CA PSMB6 PYGO2 RFC2 RHBDD2 SLC50A1 SOX2 ST6GALNAC3 TBC1D16 TBL2 TFAP2B TMPRSS5 TMUB1 TRIM49 TSPAN9 VMO1 ZNF174 ZSCAN32

Column: mmc2.xlsx-Table_S7-Unnamed_4
Genes (244): AAK1 ABI2 ADGRB3 AKAP6 ANKRD13B ANKRD28 ANKRD6 ANKS1B AP1S1 AP3B1 ARHGEF26 ARPC1A ASPM ATF7IP ATP6V0D1 ATXN1L ATXN2L AXIN1 BAZ1B BBX BMAL1 BNIP3L BRD8 BRINP3 BTBD9 BUD31 CADM2 CADPS CADPS2 CALN1 CAMKK2 CBFB CBX5 CBX8 CCSER1 CDH7 CDKAL1 CELF4 CFL1 CHMP3 CNOT9 COPG2 CPNE3 CPNE4 CPSF6 CSPG5 CTBP2 CTNNA2 CTNNB1 DCAF12 DCAF7 DGKI DHX30 DHX36 DIAPH1 DIDO1 DPH6 DPY19L1 DUSP26 EFR3A EHBP1 EHMT1 ELAVL4 ENTPD6 EPM2AIP1 ETV5 EXOSC10 FAF1 FAM13B FAM53C FBXL19 FBXO21 FHOD1 FMNL3 FRRS1L FUBP1 GFPT1 GGNBP2 GID8 GNAI3 GNB1 GPR88 GRIK5 GSK3A GSK3B GTF2I H3-3B HAPSTR1 HDAC3 HIP1 HMGB1 HPCA HS6ST3 ICA1L IGSF9B INKA2 INO80 IPO9 JMJD1C KAT8 KCNB2 KCND3 KCNH3 KCNJ11 KCNJ12 KCNJ3 KCNQ5 KCTD10 KDM1A KDM3A KDM3B KIF20A LIN7C LMO3 LUZP1 MACF1 MAP2K1 MAP2K5 MAP3K3 MAP4 MAP4K4 MAST3 MCRS1 MEAF6 MED23 MED24 MLLT10 MLLT11 MOB4 MON1B NAV1 NBEA NCOR1 NDST3 NEGR1 NKAIN2 NLGN1 NRXN1 NRXN3 NUCKS1 NUDCD3 NUSAP1 OIP5 OTUD7A PAFAH1B2 PAXBP1 PBX3 PCDH9 PDAP1 PDCD6IP PDS5B PDZRN4 PFKP PHF13 PIAS4 PIK3R2 PLCB3 PLEKHG4 PLEKHM2 POC1B POLE POU2F1 POU6F1 PPP1CB PPP2R2C PPP3CA PRKCB PRPF40B PSMD3 PTBP2 PTPRA RABEP1 RALY RALYL RBFOX1 RERE RGS6 RGS7BP RMC1 RNF168 ROBO2 RPS6KA5 RSRC1 RTF1 RTN4 RTN4RL1 S100PBP SCRIB SETD1A SETD5 SF3B1 SMARCC1 SMARCD2 SNX32 SOX11 SP4 SPATS2 SSBP2 SSH2 STAU1 STK24 STX1B SYNCRIP SYNJ1 SYT16 SYT4 TCF12 TENM2 THRA TNKS TNRC6B TPX2 TRIP12 TTC19 UBAP2 UBE2R2 UBE3B UBR2 UBR4 UBXN7 USP3 USP33 USP47 VIRMA VRK1 WNK1 YEATS2 YEATS4 YWHAZ ZBTB20 ZBTB35 ZBTB38 ZBTB7A ZC3HAV1 ZFHX3 ZFP64 ZNF518B ZNF574 ZNF609 ZNF664 ZRANB1 ZSWIM5 ZSWIM6 ZZZ3

Column: mmc2.xlsx-Table_S8-Unnamed_3
Genes (485): ABI2 ABL1 ACP1 ADARB2 ADCY1 ADCY5 ADCY6 ADCY8 ADGRB3 ADGRL2 AFF3 AGAP3 AGTPBP1 AKAP5 AKAP6 AKT3 ANKRD26 ANKS1B AP2B1 ARFGEF3 ARHGAP35 ARHGEF7 ARNT2 ASH1L ASTN2 ATP13A2 ATP2B1 ATP9A ATP9B ATXN2 ATXN2L AUTS2 B3GAT1 BACH2 BAD BAZ1B BBS4 BCL11A BCL2 BCL2L1 BDNF BICD1 BMAL1 BMERB1 BMPER BPTF BRD2 BRD8 BTBD9 C11orf96 CACNA1A CACNA1C CACNA2D2 CACNB2 CADM2 CADPS CALM1 CAMK2D CASD1 CBLB CBLN2 CCDC88A CDH13 CDH8 CDK13 CDK17 CEP120 CHD2 CHD5 CHD9 CHGB CHLSN CHN1 CHORDC1 CIBAR1 CLASP2 CLCN3 CLOCK CMIP CNRIP1 CNTN1 CNTNAP2 CNTNAP4 CORO1C CPNE4 CREB1 CREBBP CRIM1 CRMP1 CSMD1 CTBP2 CTCF CTDSPL CTNNA2 CXXC5 DCC DCUN1D4 DDX46 DENND5A DGKI DHX15 DHX36 DLG1 DNAAF9 DNAJB2 DNMT3A DOCK7 DPF3 DSCAM DST DVL1 DZIP1 DZIP3 EBF1 EFNA5 EHBP1 ELAVL4 ENAH EP300 EP400 EPHA3 EPHA5 EPHA7 EPHB1 EPRS1 ERBB4 ERC1 ERC2 ESR1 EVL EXT1 FAF1 FAM135B FAM171B FAM184A FAM241A FANCL FAT3 FBRS FBXW11 FBXW7 FGFR1 FHIT FOSB FOXG1 FOXO1 FOXO3 FOXP1 FOXP2 FRY FRYL FSTL5 FUBP1 FUT9 FZD3 GABBR2 GABRB3 GAD1 GADD45G GALNT13 GAS7 GBE1 GCC2 GFRA1 GFRA2 GLRA1 GNAO1 GNAQ GNB2 GPI GPR26 GRB2 GRID1 GRIK3 GRIN1 GRIN2B GRM7 GRM8 GSK3A GSK3B HACE1 HDAC1 HDAC3 HDAC5 HDAC9 HERC1 HES1 HIF1A HMGA1 HMGCLL1 HOMER2 HOXA9 HSF1 HSP90AA1 IARS1 ID4 INPP4B INS INVS IPO5 IRF2BPL ISL1 JMJD1C JUND KALRN KCNB1 KCNB2 KCNC1 KCND3 KCNH8 KCNIP4 KCNK10 KCTD1 KCTD16 KCTD8 KDM1A KDM3A KDM4C KIF21A KLF13 KMT2A LARP1 LDB1 LDB2 LEPR LHCGR LHX9 LINGO2 LMO3 LPIN1 LRFN2 LRP1B LRRC41 LSAMP MACF1 MACROD2 MAD1L1 MAGI2 MAML3 MAP1LC3A MAP2K2 MAP3K13 MAP4K4 MAST2 MBD5 MC3R MC4R MCM2 MCTP2 MDGA2 MDM2 MED13 MED13L MED23 MED28 MEF2C MEIS2 MFHAS1 MINDY3 MLLT10 MLXIP MMP16 MPP2 MPPED2 MSI2 MTF2 MTOR MTUS2 MYCBP2 MYO5A NAP1L5 NBEA NCAM1 NCK2 NCOR1 NDST3 NEGR1 NEUROD1 NF1 NKAIN2 NKAIN3 NKTR NLGN1 NOL4 NOVA1 NPC1 NPEPPS NPTX2 NR2C2 NR4A1 NRG1 NRP1 NRP2 NRXN1 NRXN3 NTM NUCKS1 NUMA1 PAK1 PALM2AKAP2 PAN3 PAPOLA PAQR3 PAX5 PAX6 PBX3 PCDH17 PCDH7 PCDH8 PCDH9 PCSK1 PCSK7 PDE1C PDE3A PDE4D PDE7A PDE8B PFKL PHACTR1 PHF2 PI4K2A PLEKHA5 PLXNA4 PNN POLG POR POU2F1 PPFIA2 PPP1CB PPP1R12B PPP3CA PPP3CB PPP6R3 PRKCB PRKCE PRKG1 PRKN PRR16 PRRC2A PSIP1 PSMA4 PSMA5 PSMB6 PSMB7 PSMC2 PSMC3 PSMC5 PSMD11 PSMD2 PSMD4 PSMD5 PSMF1 PTBP2 PTK2 PTPRD PTPRM PTPRZ1 PYGB QTMAN RAB37 RAC1 RAF1 RALGAPA1 RALYL RAPGEF6 RASAL2 RBFOX1 RBFOX3 RBM26 RC3H1 RELA RERE RGS7BP RHOBTB2 RIMS1 RIPOR2 RIT2 RND3 RNF20 ROBO2 RORA RSRC1 RTF1 SAMD3 SCAPER SCLT1 SEL1L SEMA6D SETBP1 SF3B1 SGCZ SH3GL2 SHANK2 SKIC3 SLC20A1 SLC8A3 SMAD2 SMAD3 SMARCC1 SMARCC2 SMC5 SMCHD1 SMG1 SMIM14 SNAP91 SNCA SNX14 SON SOS1 SOX11 SOX2 SOX4 SOX5 SP1 SP4 SPATS2 SPHKAP SREK1 SRF SRGAP3 SSBP2 STAT3 STMN2 STMN3 STX1A STXBP1 SV2C SYT14 TAFA5 TBCEL TBL1XR1 TBX3 TCF12 TCF7L2 TDG TENM2 TFAP2A TFAP2B THRA TIA1 TLE1 TNIK TNKS2 TNNI3K TNRC6C TOP2B TOX2 TRA2A TRAF4 TRIM27 TRIP12 TRMT13 TRPS1 TSHZ1 TTC3 UBC UBE2H UBE2I UBE2R2 UBN2 UBR4 UNC5D USP22 USP47 USP7 VAV3 VSTM2B VWC2 WARS2 WDR1 WWP1 XKR6 YWHAE YWHAZ ZBTB16 ZBTB20 ZBTB35 ZBTB38 ZFHX3 ZFHX4 ZMYND8 ZNF292 ZNF423 ZNF462 ZNF827

Column: mmc2.xlsx-Table_S9-Unnamed_20
Genes (137): ABCG2 ADARB1 ADGRL2 AKAP6 ANAPC4 ANKS1B AP3B1 ARHGAP15 ARHGAP28 AUTS2 BACE2 BDNF BLTP3A BMAL1 BNC2 BPTF BRWD1 C12orf42 CACNA1C CADM1 CAST CCDC85A CCSER1 CDH22 CEP120 CPSF6 CRTAC1 CWH43 DCST2 DEFB136 DGKI DHX36 DIDO1 DMXL2 DPY19L1 ERC2 FAF1 FBXL17 FGFR1 FHIT FIBCD1 FOXO3 FPGT-TNNI3K GBE1 GFPT1 GIPR GLP2R GPR61 GRID1 GRIN3A GRM8 GSK3B HIVEP1 HMGB1 HS6ST3 ISL1 JADE2 KCNQ5 KDM4C KIT KRT37 LINGO2 LMX1B LSAMP LUZP1 MALRD1 MAML3 MAP4K4 MAST4 MC4R MCTP1 MED23 MFAP3 MLLT10 MSC NBEA NCOR1 NLGN1 NPC1 NRXN1 NTNG2 NUP88 OLA1 PARD3B PATJ PCDH9 PDS5B PDXDC1 PDZRN4 PGPEP1 POC5 POM121C POU2F1 POU6F1 POU6F2 PRORP PRPH2 PSD4 RANBP17 RELN RERE RGS17 RMDN1 ROBO2 RSRC1 RSU1 SALL3 SETBP1 SH2B1 SHTN1 SKAP1 SLC10A7 SLC22A3 SLC39A8 SLC41A1 SPHKAP TAL1 TEX10 TFAP2B TMEM161B TNRC6B TNRC6C TOX3 TRIM66 TRPM3 UBAP2 UBXN7 VPS13C VPS16 VSX1 WNK1 ZBTB7C ZC3H4 ZC3HAV1 ZCCHC7 ZMIZ2 ZNF280D

Column: mmc2.xlsx-Table_S9-Unnamed_21
Genes (255): ABCG2 ADARB1 ADCY5 ADGRB3 ADGRL2 AGBL4 AKAP6 AKT3 ANAPC4 ANKRD26 ANKS1B AP3B1 ARHGAP15 ARHGAP28 ATP2B1 ATP5MF AUTS2 BACE2 BDNF BMAL1 BNC2 BPTF BRWD1 BTBD9 C12orf42 CACNA1C CADM1 CADM2 CADPS CARD11 CAST CCDC85A CCSER1 CDH13 CDH22 CEP120 CHFR CNTNAP2 CPNE4 CPS1 CPSF6 CREB1 CRTAC1 CSMD1 CTNNA2 CWH43 CXXC5 DCST2 DEFB116 DEFB136 DGKG DGKI DHX36 DIAPH1 DIDO1 DMRTA2 DMXL2 DPY19L1 EBF1 EHBP1 ENAH EPHA3 ERC2 ESRRA EVI5 EXT1 F13B FBXL17 FGFR1 FHIT FIBCD1 FOXO3 FOXP1 FPGT-TNNI3K FSTL5 GAB2 GABBR2 GABRB3 GADD45G GBE1 GFPT1 GGNBP2 GIPC2 GIPR GLP2R GNL2 GNRH2 GOLGA2 GPR61 GRID1 GRIN3A GRM8 GSK3B HEY2 HIVEP1 HMGB1 HS6ST3 ILRUN INPP4B INVS ISL1 JADE2 KAT8 KCNB2 KCNH2 KCNQ5 KDM1A KDM4C KIT KRT37 L3MBTL3 LDB2 LEPR LINGO2 LMO3 LMX1B LRFN2 LRP1B LSAMP MACF1 MACROD2 MAGI2 MALRD1 MAML3 MAP2K5 MAP3K3 MAP4K4 MAST2 MAST4 MC4R MCM2 MCTP1 MDGA2 MFAP2 MFAP3 MLLT10 MLXIPL MMP16 MSI2 MSL2 MST1R MTOR NADK NBEA NBEAL1 NDST3 NEGR1 NEK6 NKAIN2 NLGN1 NPC1 NRP1 NRXN1 NRXN3 NTNG2 OGFOD1 OLA1 PARD3B PATJ PCDH17 PCDH7 PCDH9 PDE1C PDE4D PDS5B PDXDC1 PDZRN4 PGPEP1 PHACTR1 PHF2 PLXNA4 POC5 POM121C POU2F1 POU2F2 POU6F1 POU6F2 PPP1CB PRKG1 PRKN PRPH2 PSD4 PSMD3 PTBP2 PTPRD PTPRN RAC1 RALYL RANBP17 RASA2 RBBP6 RBFOX1 REEP3 RELN RERE RGS17 RGS7BP RND3 RNF135 ROBO2 RPS6KA5 RSRC1 RSU1 RTF1 S100PBP SALL3 SETBP1 SHTN1 SKAP1 SLC10A7 SLC22A3 SLC39A8 SLC41A1 SOX5 SP4 SPATA18 SPHKAP SSBP2 SSH2 TAFA5 TAL1 TCF7L2 TENM2 TFAP2B TMEM161B TMIE TNIK TNRC6B TNRC6C TOX3 TRIM66 TRIP12 TRPM3 TRPS1 TUFM UBE2R2 UBR4 UBXN7 VIRMA VIT VPS13C VSX1 WNK1 YWHAZ ZBTB20 ZBTB35 ZBTB7C ZC3H4 ZC3HAV1 ZCCHC7 ZFHX3 ZMIZ2 ZNF280D ZRANB1 ZSCAN31

Column: mmc2.xlsx-Table_S9-Unnamed_22
Genes (34): BPTF CDK5RAP3 CFAP74 CHMP3 DNALI1 EFCAB5 ERC2 EVI5 FOXE3 FUBP1 GALNT10 GSDMA INVS L3MBTL3 LUZP1 OLA1 PACRG PDE1C PDXDC1 PMS2 PRPH2 PSMB7 RANBP17 RASA2 REEP3 SCG3 SGCB SLC22A3 TNRC6B TRIM66 USP35 VPS13C VPS16 YWHAZ

Column: mmc2.xlsx-Table_S9-Unnamed_23
Genes (24): ANAPC4 ANKRD26 BPTF CPSF4 DPY19L1 EFCAB5 ENTPD6 HEY2 KCNH2 L3MBTL3 LUZP1 MEAF6 MSL2 PDXDC1 PSMA6 RANBP17 RMC1 RMDN1 RPAIN SNRPC UBXN7 YWHAZ ZBTB35 ZBTB7B

Column: mmc2.xlsx-Table_S9-Unnamed_25
Genes (89): ADGRB3 AKAP6 ANKS1B AP3B1 ASPM ATXN2L BAZ1B BMAL1 BTBD9 CADM2 CADPS CCSER1 CNOT9 CPNE3 CPNE4 CTNNA2 DGKI DHX36 EHBP1 ELAVL4 ENTPD6 ETV5 EXOSC10 FAF1 GGNBP2 GNAI3 GSK3B HIP1 HMGB1 HS6ST3 JMJD1C KCNB2 KCNQ5 LIN7C LMO3 MAP2K5 MEAF6 MED23 MLLT10 NBEA NDST3 NEGR1 NKAIN2 NLGN1 NRXN1 NRXN3 NUCKS1 NUDCD3 PBX3 PCDH9 PDS5B PDZRN4 PLCB3 POC1B POLE POU2F1 POU6F1 PPP1CB PRKCB PTBP2 PTPRA RABEP1 RALYL RBFOX1 RERE RGS7BP RMC1 ROBO2 RPS6KA5 RSRC1 SP4 SSBP2 TCF12 TENM2 TNRC6B TPX2 TRIP12 UBR2 UBR4 USP47 VIRMA WNK1 YWHAZ ZBTB20 ZBTB35 ZBTB38 ZC3HAV1 ZFHX3 ZSWIM5

Column: mmc2.xlsx-Table_S9-Unnamed_26
Genes (259): ABI2 ABL1 ADCY1 ADCY5 ADGRB3 ADGRL2 AGAP3 AKAP6 AKT3 ANKRD26 ANKS1B AP2B1 ARHGAP35 ASH1L ATP13A2 ATP2B1 ATP9B ATXN2L AUTS2 BAD BAZ1B BCL2L1 BDNF BMAL1 BMERB1 BMPER BPTF BTBD9 CACNA1C CACNA2D2 CACNB2 CADM2 CADPS CALM1 CCDC88A CDH13 CDK13 CEP120 CHD9 CHN1 CIBAR1 CLOCK CNTN1 CNTNAP2 CPNE4 CREB1 CRIM1 CSMD1 CTBP2 CTNNA2 CXXC5 DCUN1D4 DDX46 DENND5A DGKI DHX15 DHX36 DLG1 DNAAF9 DNAJB2 DOCK7 DSCAM DVL1 DZIP1 EBF1 EFNA5 EHBP1 ELAVL4 ENAH EP300 EP400 EPHA3 EPHB1 ERBB4 ERC1 ERC2 ESR1 EXT1 FAF1 FBRS FBXW11 FGFR1 FHIT FOSB FOXO3 FOXP1 FRY FRYL FSTL5 FUBP1 GABBR2 GABRB3 GADD45G GAS7 GBE1 GFRA1 GNAO1 GRID1 GRIK3 GRM8 GSK3A GSK3B HDAC1 HDAC3 HMGA1 INPP4B INVS ISL1 JMJD1C JUND KCNB2 KDM1A KDM3A KDM4C LARP1 LDB2 LEPR LHX9 LINGO2 LMO3 LRFN2 LRP1B LRRC41 LSAMP MACF1 MACROD2 MAD1L1 MAGI2 MAML3 MAP3K13 MAP4K4 MAST2 MC4R MCM2 MDGA2 MDM2 MED23 MEF2C MINDY3 MLLT10 MMP16 MSI2 MTF2 MTOR MTUS2 MYO5A NAP1L5 NBEA NCOR1 NDST3 NEGR1 NF1 NKAIN2 NLGN1 NPC1 NPEPPS NPTX2 NR4A1 NRP1 NRP2 NRXN1 NRXN3 NUCKS1 PAK1 PAX5 PBX3 PCDH17 PCDH7 PCDH9 PCSK1 PDE1C PDE4D PDE8B PFKL PHACTR1 PHF2 PI4K2A PLXNA4 POR POU2F1 PPP1CB PPP3CA PRKCB PRKG1 PRKN PSMA5 PSMB6 PSMB7 PSMC2 PSMC5 PTBP2 PTPRD PTPRM PYGB QTMAN RAC1 RALGAPA1 RALYL RBFOX1 RERE RGS7BP RIMS1 RND3 RNF20 ROBO2 RORA RSRC1 RTF1 SAMD3 SETBP1 SF3B1 SH3GL2 SKIC3 SLC20A1 SMAD2 SMAD3 SMARCC1 SMC5 SNCA SOX5 SP4 SPHKAP SREK1 SRF SSBP2 STAT3 STMN3 STXBP1 SV2C TAFA5 TCF12 TCF7L2 TDG TENM2 TFAP2B THRA TIA1 TNIK TNNI3K TNRC6C TRAF4 TRIM27 TRIP12 TRPS1 UBE2R2 UBN2 UBR4 USP47 VAV3 WWP1 XKR6 YWHAZ ZBTB16 ZBTB20 ZBTB35 ZBTB38 ZFHX3 ZMYND8 ZNF827

Column: mmc2.xlsx-Table_S10-Unnamed_7
Genes (207): ADARB1 ADCY5 AGBL4 AKT3 ANAPC4 ANKRD26 ANKS1B AP3B1 ARHGAP15 ARHGAP28 ATP13A2 ATXN2L AUTS2 BAZ1B BCL2 BDNF BLTP3A BMAL1 BNC2 BPTF CACNA1C CADM1 CAST CCDC171 CCDC92 CDH13 CEP120 CFAP74 CHFR CHMP3 CPNE4 CPSF6 CREB1 CRTAC1 CXXC5 DCST2 DCUN1D4 DDX42 DEFB136 DHRS11 DHX36 DIDO1 DMXL2 DNAH10 DNALI1 DPY19L1 EBF1 EFCAB5 EHBP1 ELAVL4 ENAH ERBB4 ERC2 ESRRA ETV5 EVI5 EXT1 FGFR1 FHIT FIBCD1 FOXO3 GAB2 GABBR2 GBE1 GFPT1 GGNBP2 GIPR GLP2R GNL2 GOLGA2 GPR61 GRIN3A GSK3A HEY2 HMGB1 HS6ST3 INPP4B ISL1 JADE2 JMJD1C KAT8 KCNB2 KCND3 KCNH2 KDM1A KDM4C KIT KRT37 L3MBTL3 LDB2 LMX1B LUZP1 MACF1 MAD1L1 MAML3 MAP2K5 MAP3K3 MAP4K4 MAST2 MC4R MCM2 MCTP1 MED23 MFAP3 MLLT10 MMP16 MSI2 MSL2 MST1R MTOR NADK NBEAL1 NCOR1 NDST3 NKAIN2 NLGN1 NPC1 NRBF2 NTNG2 NUCKS1 NUP88 OGFOD1 PACRG PCDH9 PDS5B PDXDC1 PDZRN4 PGPEP1 PLCB3 PLXNA4 POC5 POM121C POU2F1 POU2F2 POU6F1 POU6F2 PPP1CB PRKG1 PRKN PRORP PRPH2 PSD4 PSMB7 PTBP2 PTPRN RAC1 RALYL RANBP17 RBM6 REEP3 RERE RGS17 RGS7BP RMC1 RMDN1 RPS6KA5 RSRC1 RTF1 S100PBP SALL3 SETBP1 SF3B1 SH2B1 SHTN1 SLC22A3 SLC41A1 SPHKAP SSBP2 SSH2 TAFA5 TAL1 TCF7L2 TENM2 TFAP2B THRA TNIK TNRC6B TNRC6C TOX3 TRIM66 TRIP12 TRPM3 TRPS1 TTC19 TUFM UBAP2 UBE2R2 UBR4 UBXN7 USP3 VIRMA VPS16 VSX1 WNK1 YWHAZ ZBTB20 ZBTB35 ZBTB7C ZC3H4 ZC3HAV1 ZCCHC7 ZKSCAN5 ZMIZ2 ZNF280D ZNF574 ZNF646 ZNF668
